Gene lists read by software from the paper's tables and supplementary files (Rummagene). Names were converted to human gene symbols, whatever the organism studied; row order is not kept.

Genes (1316): AAMDC, AANAT, AARD, ABHD13, ABI3, ACBD6, ACBD7, ACOT13, ACTN4, ACTRT3, ADAP1, ADCY2, ADCYAP1, AEBP2, AGAP9, AGXT2, AIF1L, AK1, AKAP19, AKR1C3, ALYREF, AMN1, AMZ2, ANAPC11, ANAPC13, ANAPC16, ANGPT1, ANKH, ANKRD29, ANKRD33B, ANKRD34C, ANKRD39, ANKRD45, ANKRD46, ANKRD54, ANKRD9, ANP32E, ANXA13, ANXA2R, ANXA8, ANXA8L1, AP1S3, AP2S1, AP3S2, APIP, APOA2, APOBEC4, APOC2, APOD, APOE, APOLD1, APOM, ARHGAP23, ARHGEF33, ARL14, ARL16, ARL2, ARL5C, ARPC5, ASB16, ASB7, ASPNAT, ATAT1, ATF6, ATOH7, ATOH8, ATP6V0C, ATP6V1E1, ATP6V1F, ATP6V1G1, ATXN10, ATXN7L3B, AZIN1, B4GALT3, BAALC, BANF1, BASP1, BBIP1, BCL2A1, BGLAP, BHLHA15, BLCAP, BLOC1S1, BLOC1S3, BLOC1S4, BLOC1S5, BLVRB, BNIP3, BNIPL, BOD1, BOLA2B, BOLA3, BRI3, BRIX1, BRK1, BSPH1, BTBD18, BTG2, BUD31, BYSL, C10orf105, C10orf67, C10orf95, C11orf52, C11orf68, C11orf86, C11orf91, C14orf119, C14orf180, C15orf61, C16orf90, C16orf95, C16orf96, C17orf58, C18orf32, C18orf63, C19orf33, C19orf53, C19orf73, C19orf81, C1D, C1QL3, C1QTNF3, C1orf115, C1orf21, C1orf226, C1orf53, C1orf54, C20orf173, C20orf202, C22orf15, C2CD4B, C2CD4D, C2orf66, C2orf72, C3orf70, C3orf80, C5orf22, C5orf47, C6orf132, C6orf141, C6orf47, C6orf52, C8orf76, CA2, CAB39, CABLES1, CABP7, CACFD1, CACNG1, CACNG4, CALM2, CALML3, CALML4, CALML5, CALY, CAMK1D, CAMK2N2, CAMKMT, CAPN14, CASP12, CBR3, CBY1, CBY3, CCDC117, CCDC134, CCDC152, CCDC166, CCDC167, CCDC169, CCDC175, CCDC3, CCDC43, CCDC50, CCDC71L, CCDC85B, CCDC85C, CCDC91, CCL20, CCL21, CCL28, CCL3L1, CCND3, CCNE2, CCNY, CCNYL1, CD247, CD27, CD48, CD7, CD79B, CD83, CD9, CDC42EP5, CDC42SE1, CDCA3, CDH12, CDH18, CDK2AP2, CDK3, CDKAL1, CDNF, CDR2L, CEBPA, CEBPG, CENPM, CEP19, CEP89, CERS6, CFAP141, CFAP418, CFAP90, CGB5, CGB7, CGB8, CHCT1, CHIC2, CHMP3, CHMP4B, CHN2, CHRAC1, CIB1, CIB4, CIMIP1, CIMIP2A, CIMIP6, CISD1, CISD3, CKS1B, CLC, CLDN1, CLDN14, CLDN24, CLEC2A, CLIC3, CLN6, CLPSL1, CLPSL2, CLPTM1L, CLTA, CLYBL, CMAS, CNFN, CNIH2, CNPY3, COA3, COA5, COMMD1, COMMD2, COMMD3, COMMD6, COMMD9, COMTD1, COPS8, COX14, COX17, COX20, COX5A, COX6A1, COX6B1, COX6B2, COX6C, COX7A1, COXFA4L2, CPO, CPSF4, CPSF4L, CRABP1, CRADD, CRCT1, CREG1, CRIP1, CRIP2, CRIP3, CRYBB2, CSDC2, CSF3, CSNK2B, CSTB, CTHRC1, CTNND2, CTU1, CXCL11, CXCL17, CXCL3, CYB5A, CYCS, CYP51A1, CYS1, CYTL1, DAP, DCTN3, DCXR, DDAH2, DDT, DDTL, DDX5, DEDD, DEFB108B, DEFB124, DENR, DEPTOR, DERL1, DESI2, DGCR6, DLEU7, DLX2, DLX3, DNAJB9, DNAJC15, DNAJC19, DNAJC21, DNAJC9, DNAL4, DNASE1L2, DNLZ, DPH3, DPM2, DPM3, DPT, DRC8, DRG1, DROSHA, DSCC1, DTD2, DTHD1, DUSP12, DUSP15, DUSP23, EBF4, EBPL, ECHDC3, EDDM3A, EFCAB9, EFNA3, EFNA4, EFR3B, EID2, EID2B, EIF1, EIF3CL, EIF3H, EIF3K, EIF4EBP2, EIF5A2, EIF5AL1, EIF6, ELAC1, ELF5, ELOVL2, ELOVL3, EML6, ENAH, ENDOG, ENHO, ENSA, ENTPD2, ENY2, EPO, ERC1, ERVFRD-1, ETFA, ETV4, EXOSC6, EXOSC8, F11R, FABP12, FADD, FADS6, FAHD1, FAM107B, FAM149B1, FAM163A, FAM163B, FAM170B, FAM171A2, FAM174B, FAM177A1, FAM178B, FAM184B, FAM185A, FAM219B, FAM24B, FAM25A, FAM25C, FAM32A, FAM43A, FAM47E, FAM53A, FAM89A, FAM89B, FAM8A1, FARS2, FBRSL1, FBXL22, FBXL7, FBXO17, FBXO36, FCER1G, FCGR3A, FCRLB, FDX1, FEV, FFAR1, FFAR2, FGF10, FGF12, FGF14, FGF19, FIS1, FKBP11, FKBP14, FOLR2, FOXJ1, FRAT2, FREM3, FREY1, FUOM, FUT7, FXYD1, FXYD4, FXYD7, G0S2, GABARAPL1, GALR3, GATA6, GATAD1, GCGR, GCSH, GDF11, GDNF, GFER, GGACT, GH1, GHR, GHRL, GLIPR2, GLRX2, GLRX5, GLYATL3, GMNC, GNB4, GNG11, GNG3, GNG4, GNG8, GNGT2, GNMT, GNPNAT1, GOLGA6A, GOLGA6L10, GOLGA6L9, GOLGA8B, GOLPH3, GOLPH3L, GOLT1A, GOLT1B, GPIHBP1, GPR160, GPR19, GPR20, GPSM3, GRB2, GREB1L, GRID2IP, GRPEL1, GSC, GSKIP, GSTA3, GSTT2, GSTT2B, GTF3A, GUCA1B, HAMP, HAPLN2, HCRT, HCST, HDDC3, HEBP1, HES1, HIGD1B, HIGD1C, HILPDA, HINT2, HLA-DMA, HLA-DOA, HLA-DOB, HLA-DPA1, HLA-DPB1, HLA-DQB2, HLA-DRB1, HLA-DRB5, HLCS, HMGA1, HMGCS1, HMGN4, HMOX2, HMX1, HORMAD2, HRCT1, HRK, HS3ST6, HS6ST3, HSBP1, HSD11B1, HSD17B7, HSD17B8, HSF2BP, HSPA1A, HSPB6, HSPB9, IAH1, ICAM2, ID4, IDH2, IER3, IER3IP1, IER5, IER5L, IFI27, IFI27L1, IFI27L2, IFNG, IGFBP7, IGFL2, IGSF23, IL10, IL11, IL15RA, IL17D, IL18BP, IL20, IL23A, IL32, IL38, IL40, IL7, IMMP1L, IMP3, IMPACT, ISG20, ITLN2, JKAMP, JMJD8, JOSD1, JOSD2, JTB, KCNE1, KCNE2, KCNK12, KCTD12, KCTD15, KCTD2, KHDRBS3, KIAA1328, KIAA1586, KIAA1671, KIN, KIR2DL4, KISS1, KLF2, KLHDC9, KLHL29, KLHL33, KLK4, KLRF2, KLRG1, KPLCE, KPNA7, KREMEN2, KRTAP1-1, KRTAP16-1, KRTAP2-3, KRTAP5-11, KRTAP5-7, KRTAP9-1, KRTCAP2, KRTDAP, LAMTOR2, LAMTOR4, LANCL1, LAPTM4A, LAPTM4B, LCE1B, LCE1E, LCE1F, LCE3E, LCE6A, LCN12, LCNL1, LEKR1, LENEP, LEP, LGALS14, LGALS7, LGALS7B, LGI4, LHB, LHFPL7, LIMD2, LIN7B, LIPT2, LITAF, LLPH, LMBRD2, LOXHD1, LPCAT1, LPCAT3, LPGAT1, LRRC10B, LRRC26, LRRC3C, LRRC73, LRRD1, LSM12, LSM2, LSM6, LST1, LY6D, LY6E, LY6G5B, LY6G5C, LY6G6C, LY6H, LYLDT1, LYNX1, LYPD2, LYPD6, LYRM4, LYSET, LYSMD1, LYZ, M6PR, MAD1L1, MAFA, MAFF, MAFG, MAFK, MAGEF1, MAGOHB, MALL, MALSU1, MANSC4, MAP6D1, MB, MBOAT2, MBP, MCCD1, MCEE, MDK, MEA1, MED10, MED21, MED27, MED29, MED30, MEIG1, MEOX1, MESP1, METRN, METTL25B, METTL2A, MGP, MGST2, MGST3, MIEN1, MIF, MIF4GD, MISO1, MLF1, MLN, MORN2, MPC2, MPLKIP, MPV17L, MPZ, MRC1, MRFAP1, MRPL12, MRPL13, MRPL21, MRPL36, MRPL41, MRPL44, MRPL46, MRPL48, MRPL51, MRPL9, MRPS10, MRPS11, MRPS12, MRPS14, MRPS16, MRPS18A, MRPS21, MRPS23, MRPS33, MRPS34, MRPS35, MRPS7, MSI2, MSL1, MSMB, MSRB1, MSRB2, MT1G, MT1X, MTA1, MTFP1, MTHFS, MTMR12, MTNR1A, MTPN, MUC12, MUCL1, MXD4, MYADML2, MYL10, MYL12A, MYNN, MYO10, MYO18A, MZT1, NABP1, NABP2, NACAD, NACC2, NALF1, NANOGNB, NANOS1, NAT14, NAT9, NCCRP1, NCEH1, NCR3, NCR3LG1, NDFIP2, NDRG1, NDUFA6, NDUFA8, NDUFAF6, NDUFB10, NDUFB2, NDUFB9, NDUFC1, NDUFC2, NDUFS6, NENF, NEUROD2, NFKBIE, NGRN, NHLH1, NICOL1, NIPAL2, NIT1, NKD2, NMB, NME1, NME2, NME3, NMRAL1, NNAT, NOG, NOL7, NOP10, NOS1AP, NOTO, NPB, NPL, NPM3, NPPC, NPW, NQO2, NRARP, NRBP2, NRGN, NRIP2, NSMCE2, NT5C, NTMT1, NTMT2, NUBP2, NUDT19, NUDT3, NUDT8, NUPR1, OLAH, OLIG1, OMP, OPTN, ORMDL1, ORMDL3, OTUD1, OTUD6B, OXCT1, PAFAH1B3, PAIP1, PAIP2B, PALM3, PAQR5, PATE4, PCBD1, PCCA, PCP4, PCP4L1, PDCD5, PDE6D, PDE6G, PDE6H, PDRG1, PDXP, PEA15, PECR, PEPD, PET117, PEX11A, PEX16, PEX19, PEX26, PEX39, PFDN2, PFDN4, PFDN5, PFN2, PFN3, PGP, PHF11, PHF5A, PHOX2A, PHYHD1, PIANP, PIGC, PIGM, PIGP, PIGX, PILRA, PIP, PIP5KL1, PLA2G10, PLAC9, PLCXD3, PLGLB1, PLGLB2, PLGRKT, PLIN1, PMAIP1, PMF1, PMM2, POLE4, POLR1C, POLR2D, POLR2H, POLR2J, POLR2J2, POLR2K, POLR3H, POU5F1B, PPDPF, PPIA, PPIAL4C, PPIF, PPIL1, PPM1L, PPP1CA, PPP1R14A, PPP1R2, PPP1R27, PPP1R37, PPP1R3D, PPP1R3G, PPP3R1, PPY, PRCD, PRDX3, PRDX5, PRKAR1A, PRKCE, PRPH2, PRR13, PRR15, PRR15L, PRR9, PRRG2, PRRT1, PSENEN, PSMA7, PSMB9, PSMG2, PSMG3, PSMG4, PSORS1C2, PTCRA, PTGER1, PTGES, PTGES3, PTH2, PTMA, PTMS, PTN, PTP4A1, PTP4A3, PTRH2, PTS, PUF60, PVALB, PXDC1, PXT1, PYURF, PYY, RAB12, RAB18, RAB1A, RAB22A, RAB26, RAB30, RAB31, RAB40B, RAB5B, RABGAP1L, RAC3, RAD1, RAD21L1, RAI14, RANBP3L, RAP2A, RARRES1, RASAL2, RASL11A, RASSF3, RBFOX3, RBKS, RBM20, RBP5, RBPMS2, RBX1, RCAN1, RCCD1, REEP3, REP15, RFPL4A, RFX8, RGCC, RGL1, RGS9BP, RHBDD1, RHBDD3, RHBDL1, RHPN1, RHPN2, RIIAD1, RIMBP3C, RINL, RIOK3, RMI2, RNASEH2C, RNF114, RNF13, RNF144B, RNF168, RNF181, RNF208, RNF215, RNF224, RNF4, RNF5, RNLS, ROGDI, ROMO1, ROPN1L, RPL17, RPL18, RPL19, RPL21, RPL22L1, RPL27, RPL30, RPL36AL, RPL37, RPL37A, RPL38, RPL39L, RPL41, RPL7L1, RPL9, RPLP1, RPP21, RPP25, RPP25L, RPP38, RPRD1B, RPRML, RPS11, RPS16, RPS17, RPS18, RPS19BP1, RPS24, RPS25, RPS26, RPS27, RPS27L, RRP36, RRS1, RSPO2, RSRC1, RSU1, RUMY1, RWDD2B, RXFP4, RXRA, S100A10, S100A11, S100A12, S100A13, S100A14, S100A16, S100A2, S100A3, S100A4, S100A5, S100A6, S100A8, S100A9, S100P, SAMD12, SAP25, SAPCD1, SAPCD2, SCAND1, SCGB1A1, SCGB2A1, SCHIP1, SCN1B, SCNM1, SDCBP2, SDF2, SDHAF1, SDHC, SEC11C, SEC14L6, SECTM1, SEMA5A, SENP8, SEPHS1, SERP1, SERP2, SERTAD1, SETD1B, SFT2D2, SFTA2, SH2D1B, SHC1, SHISA7, SIT1, SIVA1, SKIC8, SKP2, SLA2, SLAMF6, SLAMF7, SLBP, SLC16A8, SLC1A3, SLC25A17, SLC25A19, SLC25A21, SLC25A29, SLC35D4, SLC35E4, SLC39A11, SLC48A1, SLC51A, SLC51B, SLIRP, SLURP1, SMYD3, SNAPC5, SNAPIN, SNF8, SNRPA1, SNRPD1, SNRPD3, SNRPE, SNRPF, SNRPG, SNTB1, SNX22, SOCS1, SOCS3, SOCS7, SOSTDC1, SP9, SPACDR, SPATA3, SPATA31F1, SPCS1, SPDYE2, SPINK8, SPINT2, SPMAP1, SPMIP2, SPRED3, SPRR1B, SPRR2A, SPRR2D, SPRR2F, SPRR2G, SPRR4, SPRY2, SPRYD4, SPTSSB, SRD5A1, SRP9, SRSF9, SSC5D, SSNA1, SST, STH, STK3, STK32B, STK39, STRA8, STX18, STX6, SUB1, SUCNR1, SULT1A3, SUMO2, SUMO3, SUPT3H, SUPT4H1, SYNGR1, SYNGR2, SYNGR3, TAC3, TAC4, TACO1, TADA2A, TAF8, TARM1, TATDN1, TBC1D30, TBCCD1, TCF19, TDRD12, TEDDM1, TEF, TEN1, TEX12, TEX22, TEX30, TEX36, TFF1, TFF2, TFF3, THAP10, THAP2, THEM4, THEM6, TIGD1, TIMM10, TIMM13, TIMM17A, TIMM23, TIMM8B, TIPE2, TLX2, TM4SF19, TMEM123, TMEM128, TMEM129, TMEM134, TMEM141, TMEM147, TMEM14A, TMEM14B, TMEM14C, TMEM150A, TMEM151B, TMEM160, TMEM17, TMEM170B, TMEM179, TMEM212, TMEM213, TMEM216, TMEM221, TMEM229A, TMEM233, TMEM235, TMEM236, TMEM238, TMEM41A, TMEM44, TMEM65, TMEM71, TMEM92, TMSB10, TNF, TNFRSF13C, TOB2, TOMM20, TOMM22, TOMM40L, TOMM7, TOR1A, TOR4A, TPGS1, TPMT, TPRG1, TRAM2, TRIB1, TRIO, TRIQK, TRMT112, TRMT44, TSC22D4, TSEN15, TSEN54, TSPAN9, TSPO, TSPO2, TSTD1, TTC23L, TTC28, TTC32, TTC36, TTC39C, TXN2, TXNDC9, TYW2, TYW5, U2AF1L4, UAP1L1, UBAP1L, UBD, UBE2D1, UBE2E3, UBE2H, UBE2K, UBE2N, UBE2QL1, UBE2R2, UBE2T, UBE2Z, UCHL5, UCK2, UCMA, UCN, UCN3, UFC1, UFM1, UQCC5, UQCR10, URB1, URM1, USF1, USF2, UTF1, VAMP4, VAMP8, VASP, VCF1, VEGFA, VKORC1L1, VPREB3, VPS25, VSIG10L, VSIG8, VSNL1, VSTM2B, VSTM5, VWA5B2, WBP4, WDR70, WDR87, WNT10A, WNT6, XRCC3, YEATS4, YIPF3, YPEL2, YPEL4, YPEL5, ZAR1L, ZBED11, ZBED6, ZBED8L, ZBTB35, ZBTB42, ZC2HC1A, ZCCHC24, ZDHHC19, ZDHHC22, ZDHHC24, ZFHX2, ZFR, ZFYVE21, ZG16, ZMYND19, ZNF146, ZNF205, ZNF444, ZNF541, ZNF572, ZNF575, ZNF580, ZNF623, ZNF696, ZNF706, ZNF707, ZNF771, ZNF774, ZNRF2, ZSCAN16, ZSCAN23
Column: 41467_2023_39313_MOESM6_ESM.xlsx-pancancer_protected-Gene
Caption: overall high expression across tissues for the protected gene set (Fig. 5d; p = **3**)  Supplementary Dataset 3

Genes (1200): A4GALT, ACKR5, ACTA1, ACTB, ACTBL2, ACTC1, ACTL7B, ACTL8, ACTL9, ADAM20, ADAM21, ADAM29, ADM, ADM2, ADO, ADRA2A, ADRA2B, ADRA2C, ADRB1, ADRB2, AHDC1, AHSP, AKAP19, ALDH1B1, ALPI, ALPP, AMIGO1, AMIGO2, AMIGO3, AMY2A, AMY2B, ANG, ANKRD33, ANKRD34A, ANKRD34B, ANKRD65, ANP32D, APLNR, APOA4, APOF, AQP4, AQP6, ARHGDIG, ARHGEF15, ARL11, ARL14, ARL4A, ARL4C, ARL4D, ARSA, ARSI, ASCL1, ASCL4, ASIC3, ASPRV1, ATF4, ATOH1, ATP6V1E2, AURKAIP1, AVPR1A, B2M, B3GALT1, B3GALT4, B3GALT5, B3GALT6, B3GNT2, B3GNT7, B3GNT8, B3GNT9, BAHD1, BAP1, BARHL2, BBS10, BBS12, BCL6B, BDKRB1, BLCAP, BOLA1, BTBD6, C10orf120, C10orf62, C10orf71, C11orf87, C12orf60, C12orf71, C17orf107, C19orf73, C1QA, C1QB, C1QC, C1orf162, C1orf210, C1orf216, C3AR1, C5orf24, C6orf120, C6orf15, C8orf33, C8orf48, CABS1, CALHM2, CALML3, CALML5, CALML6, CAMKV, CAPNS2, CAPS, CAPZA3, CBLN2, CCDC116, CCDC51, CCDC54, CCDC70, CCDC71, CCDC74B, CCDC8, CCIN, CCNL2, CCR1, CCR2, CCR3, CCR4, CCR5, CCR6, CCR8, CCRL2, CD14, CD209, CD68, CD93, CDC42EP4, CDCA4, CDK5, CDK5R1, CDK5R2, CDKN2AIP, CDRT15, CEBPE, CELSR2, CELSR3, CFAP184, CGGBP1, CH25H, CHML, CHMP1B, CHPF, CHRM1, CHRM2, CHRM3, CHRM5, CHRNE, CHRNG, CHST1, CHST14, CHST2, CHST3, CHST4, CHST5, CHST6, CILP2, CIRBP, CITED2, CLDN12, CLDN14, CLDN20, CLDN23, CLDN4, CLDN6, CLDN8, CLDN9, CLEC14A, CLEC4G, CMKLR1, CMKLR2, CNR1, CNR2, COL8A2, COMMD5, COX7B2, CPN2, CPSF1, CREBZF, CRIPTO, CRYGC, CSNK1A1L, CSRNP1, CSTF2T, CTAGE1, CTAGE9, CTXN3, CXCL1, CXCR1, CXCR2, CXCR4, CXCR6, CXXC1, CXXC5, CYCS, CYP1A1, CYP1A2, CYP26A1, CYP27B1, CYP8B1, CYSLTR2, DALRD3, DAXX, DCAF16, DCAF4L1, DCAF4L2, DDI1, DDIT4, DDN, DDX28, DEFA4, DEFB126, DEFB136, DEXI, DIO3, DIRAS1, DIRAS2, DIRAS3, DISP2, DLX5, DMRTA2, DNAJB7, DNAJC28, DNAJC30, DNAJC5, DOK2, DOLK, DPEP3, DPH2, DPPA5, DRD1, DRD5, DSEL, DTX3, DUOXA1, DUOXA2, DUSP18, DUSP6, EBLN2, ECEL1, EDDM3A, EEF1A1, EGR1, EGR2, EGR3, EID1, EID3, ELFN2, ELL3, ELOF1, ENC1, EOMES, EPHB6, EPM2AIP1, ERV3-1, ERVW-1, FAM167B, FAM217B, FAM220A, FAM24A, FAM43B, FAM50B, FBXL6, FBXO34, FBXO46, FBXO48, FEM1A, FEZF1, FEZF2, FFAR3, FGA, FGFBP1, FGFBP2, FGFBP3, FHL3, FIBIN, FICD, FKBPL, FLG, FLRT2, FLRT3, FNDC9, FOXA1, FOXB1, FOXB2, FOXC2, FOXD2, FOXD3, FOXD4, FOXD4L1, FOXE1, FOXE3, FOXF1, FOXG1, FOXH1, FOXI1, FOXI2, FOXL1, FOXQ1, FOXS1, FPR1, FPR2, FPR3, FRG2B, FTL, FUT1, FUT2, FUT3, FUT5, FUT6, FUT9, FZD1, FZD10, FZD2, FZD5, FZD7, FZD8, FZD9, GABRD, GALNT4, GAPT, GARIN6, GAST, GBX2, GCNT1, GCNT3, GCNT4, GDF9, GDPGP1, GEMIN4, GEMIN7, GGTLC1, GIMAP1, GIMAP4, GIMAP5, GIMAP6, GIMAP7, GJA1, GJA10, GJA4, GJA5, GJA8, GJA9, GJB2, GJB3, GJB4, GJB5, GJB6, GJB7, GJC1, GJD2, GLTPD2, GNG13, GP1BA, GPBAR1, GPR12, GPR141, GPR148, GPR15, GPR151, GPR17, GPR21, GPR22, GPR27, GPR3, GPR31, GPR4, GPR45, GPR55, GPR6, GPR61, GPR62, GPR63, GPR65, GPR75, GPR84, GPR85, GPR88, GPRIN1, GPRIN2, GPRIN3, GPT, GPX1, GREM1, GREM2, GRM2, GSTM5, GSX2, HAND2, HBA1, HBA2, HBG2, HBM, HBQ1, HCAR1, HCAR2, HCAR3, HDAC10, HDHD3, HELT, HES4, HESX1, HEXIM1, HIGD2A, HIRIP3, HLA-B, HMGB2, HMGB4, HMGN4, HMX2, HMX3, HNRNPA0, HNRNPA1L2, HNRNPCL1, HNRNPF, HOXA1, HOXA3, HOXA4, HOXA7, HOXB1, HOXB3, HOXB5, HOXC11, HOXC12, HOXC4, HOXC5, HOXC6, HOXD10, HOXD12, HOXD13, HOXD3, HOXD4, HOXD8, HOXD9, HPDL, HPS6, HRC, HRCT1, HRH1, HRH2, HS3ST1, HS3ST5, HSPA1L, HSPA2, HSPA8, HSPB3, HTR1A, HTR1B, HTR1D, HTR1E, HTR1F, HUS1B, HYAL1, HYPK, ID1, ID2, ID3, IER2, IFITM5, IFNA1, IFNA21, IFNA5, IFNB1, IFNE, IFRD2, IFT70A, IGIP, IL17C, IMP3, INHA, INHBE, IQCC, IQCF6, IRF2BP1, IRGC, IRS1, IRX1, IRX5, ISG15, ISLR, ISLR2, ITPRIP, JUNB, KCNA1, KCNA10, KCNA3, KCNA4, KCNA5, KCNA7, KCNE1, KCNE3, KCNE4, KCNF1, KCNJ11, KCNJ12, KCNJ13, KCNJ15, KCNJ16, KCNJ2, KCNJ4, KCNS2, KCNS3, KDM6B, KEAP1, KHDC1, KHDC1L, KHDC3L, KIF4B, KIFC2, KLF14, KLHDC7A, KLHDC7B, KLHL17, KLHL25, KLHL9, KLLN, KPRP, KRABD2, KRCC1, KRT1, KRT31, KRT36, KRT37, KRT6B, KRT85, KRTAP1-3, KRTAP1-5, KRTAP11-1, KRTAP13-2, KRTAP17-1, KRTAP19-1, KRTAP19-3, KRTAP19-8, KRTAP20-2, KRTAP21-2, KRTAP3-2, KRTAP4-6, KRTAP5-1, KRTAP5-2, KRTAP5-5, KRTAP5-6, KTI12, L1TD1, LAMB2, LBX1, LCE1A, LCE3D, LCMT2, LDHAL6B, LIAT1, LIG4, LILRA6, LILRB1, LILRB4, LIME1, LINGO2, LINGO3, LIPT1, LMF2, LPAR5, LPAR6, LRG1, LRRC14, LRRC14B, LRRC18, LRRC24, LRRC3, LRRC30, LRRC3B, LRRC4, LRRC4C, LRRC61, LRRC70, LRRC8D, LRRN1, LRRN3, LRRTM1, LRRTM2, LSM10, LTA, LTB4R, LTB4R2, LUM, LUZP1, LYPLA2, MAB21L1, MAB21L2, MAP1A, MAP1LC3B2, MAP3K12, MARCKSL1, MARS2, MAS1L, MBD3L1, MBD6, MBLAC1, MC1R, MC2R, MC3R, MC4R, MC5R, MCHR1, MED11, MED7, MESP2, MEX3B, MFSD6L, MGAT1, MGAT3, MIB2, MIS12, MKRN3, MOAP1, MOCS3, MOGS, MRFAP1, MRFAP1L1, MRGPRX1, MRGPRX3, MRGPRX4, MRPL28, MRPL53, MSGN1, MST1, MST1R, MXRA8, MYADM, MYF5, MYF6, MYH1, MYH4, MYH8, MYT1, N4BP3, NAA11, NACA2, NANOS2, NAP1L5, NAT2, NAT8, NDN, NDUFAF3, NEFM, NEU2, NEU4, NEUROD1, NEUROD4, NEUROG2, NEUROG3, NFIL3, NGF, NHLH1, NHLH2, NHLRC4, NKAPL, NKG7, NKX2-2, NKX2-5, NKX6-2, NMUR1, NPAP1, NPBWR2, NPM3, NPPB, NPY1R, NPY2R, NPY5R, NR2C2AP, NRN1L, NRSN2, NSUN5, NTF4, NUP62, OBSL1, OLFML3, OLIG3, OMP, OOEP, OPRL1, OR10A2, OR10A3, OR10AD1, OR10G2, OR10G4, OR10H1, OR10H5, OR10Q1, OR10S1, OR11H4, OR13A1, OR13D1, OR13G1, OR14A16, OR1E2, OR1F1, OR1G1, OR1J1, OR1J2, OR1J4, OR1K1, OR1L3, OR1L6, OR1L8, OR1M1, OR1N1, OR1N2, OR1Q1, OR2A1, OR2A14, OR2A2, OR2A25, OR2A4, OR2A7, OR2AE1, OR2AG2, OR2B11, OR2B2, OR2B6, OR2C1, OR2D3, OR2H2, OR2J3, OR2K2, OR2L13, OR2L2, OR2L3, OR2T10, OR2T33, OR2T8, OR2W3, OR3A1, OR3A2, OR3A3, OR4C6, OR51B2, OR51B4, OR51B5, OR51B6, OR51E1, OR51E2, OR51I1, OR51I2, OR51M1, OR51Q1, OR52B2, OR52D1, OR52E2, OR52E8, OR52K1, OR52K2, OR52L1, OR52N1, OR52N2, OR52N4, OR52W1, OR56A3, OR56B4, OR5B12, OR5B21, OR5C1, OR5K2, OR5M11, OR5P2, OR5P3, OR6A2, OR6B2, OR6B3, OR6F1, OR6K3, OR6S1, OR6T1, OR7A5, OR7C1, OR7D2, OR8A1, OR8D1, OR9A2, OR9A4, OSR1, OTOS, OXCT2, OXER1, OXGR1, OXSM, OXT, P2RX2, PABPC3, PAQR7, PAQR8, PARS2, PBOV1, PCBP1, PCDH18, PCDH20, PCDH8, PCED1B, PDE12, PDIA2, PDP2, PDYN, PEG10, PEG3, PELO, PER1, PF4V1, PGBD2, PGBD4, PGK2, PHF23, PHLDA1, PHOSPHO2, PIGQ, PIRT, PKDREJ, PLEKHN1, PLN, PLXNB2, PMCH, PNMA1, PNMA2, POP7, POPDC3, POTEG, POU3F2, POU3F3, POU4F3, PPBP, PPIAL4A, PPIAL4G, PPP1R16A, PPP1R26, PPP1R35, PPP1R3B, PPP3R2, PRAMEF12, PREB, PRF1, PRLH, PRLHR, PRM2, PRMT2IP, PRMT6, PRND, PRR15L, PRR19, PRR22, PRR7, PRRT2, PRSS1, PRSS35, PSAPL1, PSMB11, PSPN, PTAFR, PTX4, PURA, PYDC1, QRFP, RAB42, RAB6C, RAG1, RANGRF, RAP2B, RASD1, RBM12, RBM15B, RBMXL1, RBMXL2, RBP3, REG1A, REG3A, RELL2, RETN, RFPL3, RFPL4B, RGS19, RHOC, RHOH, RMI1, RNASE10, RNASE13, RNASE2, RNASE3, RNASE4, RNASE6, RNASE7, RNF113B, RNF133, RNF148, RNF152, RNF182, RNF183, RNF186, RNF44, RP1, RP1L1, RPL10L, RPL15, RPL8, RPP25, RPRM, RPRML, RRAD, RTEL1, RTL1, RXFP3, S1PR1, S1PR2, S1PR3, S1PR4, S1PR5, SALL1, SALL3, SAMD10, SAMD9, SAMD9L, SCG2, SCNN1D, SCRT1, SDR42E1, SEMA6D, SEMG1, SEMG2, SENP8, SEPHS2, SERPINB3, SERPINB4, SERTAD2, SERTAD3, SERTM1, SF3B5, SFN, SFTPA1, SFTPA2, SFTPC, SIT1, SLC16A11, SLC16A13, SLC18A3, SLC25A11, SLC25A2, SLC26A2, SLC2A4RG, SLC33A2, SLC35A4, SLC35D3, SLC35G2, SLC35G3, SLC35G5, SLC39A4, SLC52A1, SLC52A2, SLC7A4, SLITRK1, SLITRK3, SLITRK5, SLITRK6, SLN, SMUG1, SNAPC2, SNN, SNRPN, SOCS3, SOCS4, SOCS5, SOCS6, SOWAHB, SOX11, SOX12, SOX14, SOX15, SOX18, SOX7, SP6, SPACA4, SPATA12, SPATA31E1, SPATA31H1, SPEM1, SPN, SPRR2B, SPRR2E, SPRY1, SPRY2, SPTSSB, SPZ1, SRSF2, SSTR1, SSTR2, SSTR3, SSTR4, SSTR5, ST8SIA3, STH, STX11, STX19, SUOX, SWSAP1, SYNDIG1L, SYT4, TAAR1, TACSTD2, TAF1L, TAF7, TAS1R3, TAS2R1, TAS2R10, TAS2R13, TAS2R14, TAS2R19, TAS2R20, TAS2R3, TAS2R30, TAS2R31, TAS2R38, TAS2R4, TAS2R40, TAS2R41, TAS2R42, TAS2R46, TAS2R5, TAS2R50, TAS2R60, TAS2R8, TCEA2, TCF21, TEX15, THAP11, THBS1, THNSL1, TICAM1, TICAM2, TIFA, TIFAB, TIGD2, TIGD3, TIGD4, TIGD6, TIGD7, TIPE1, TKTL2, TLR1, TLR10, TLR2, TLR6, TLR9, TMEM100, TMEM102, TMEM119, TMEM139, TMEM140, TMEM177, TMEM198, TMEM200A, TMEM200B, TMEM200C, TMEM203, TMEM215, TMEM229B, TMEM52, TMEM60, TMEM89, TMPPE, TNP1, TOB2, TONSL, TPBG, TPPP3, TPSD1, TRAM1L1, TRAPPC1, TRAPPC5, TRIB3, TRIM28, TRIM52, TRIM56, TRIM58, TRIM7, TRIML1, TSHB, TSHZ1, TSPYL1, TSPYL4, TSPYL6, TSSK3, TSSK6, TTN, TUBA1B, TUBA4A, TUBB8, TWIST2, TXNDC2, UBB, UBC, UBE2M, UBL4B, UBQLN3, UBQLNL, UBXN10, UCKL1, UCN2, UCN3, UFSP1, UQCRQ, UROD, USP17L2, USP19, UTP14C, VMO1, VN1R1, VN1R2, VPREB1, VPS28, VRTN, WDR6, XCR1, XIRP1, ZBED2, ZBED4, ZBTB12, ZBTB17, ZBTB22, ZBTB26, ZBTB3, ZBTB38, ZBTB39, ZBTB4, ZBTB43, ZBTB45, ZBTB6, ZBTB9, ZC3H10, ZCCHC3, ZFAND2B, ZFP2, ZFP3, ZFP36L2, ZFP42, ZG16B, ZIC1, ZNF121, ZNF132, ZNF16, ZNF22, ZNF239, ZNF250, ZNF280A, ZNF280B, ZNF319, ZNF324, ZNF324B, ZNF329, ZNF34, ZNF345, ZNF358, ZNF391, ZNF436, ZNF439, ZNF474, ZNF488, ZNF491, ZNF497, ZNF501, ZNF502, ZNF512B, ZNF513, ZNF517, ZNF518B, ZNF524, ZNF526, ZNF581, ZNF594, ZNF596, ZNF600, ZNF629, ZNF646, ZNF648, ZNF654, ZNF660, ZNF664, ZNF668, ZNF672, ZNF688, ZNF7, ZNF70, ZNF71, ZNF750, ZNF768, ZNF770, ZNF80, ZNF83, ZNF835, ZNF837, ZNF860, ZSCAN10, ZSCAN5B, ZWINT
Column: 41467_2023_39313_MOESM6_ESM.xlsx-pancancer_unprotected-Gene
Caption: overall high expression across tissues for the protected gene set (Fig. 5d; p = **3**)  Supplementary Dataset 3

Paper: PMC10276008 (part 1 of 2)
